Gene lists read by software from the paper's tables and supplementary files (Rummagene). Names were converted to human gene symbols, whatever the organism studied; row order is not kept.

Genes (10): ANKRD55, BCAR1, CCND2, CILP2, GIPR, KLHL42, LAMA1, MC4R, TLE1, ZMIZ1
Column: pone.0126363.s001.docx-0-Nearby_Genea; pone.0126363.s009.docx-0-Nearby_Gene_a; pone.0126363.s007.docx-0-Nearby_Genea
Caption: previously [32]. The genotyping success rates for all of the SNPs were over 95.8% (**S1 Table**)  Information of genotyping success rates for individual 10 SNPs. a Information in the original report is shown. b Risk allele reported in the previous reports.(DOCX)  Click here for additional data file

Genes (10): ANKEF1, BCAR1, CCND2, CILP2, GIPR, KLHL42, LAMA1, MC4R, TLE1, ZMIZ1
Column: pone.0126363.s005.docx-0-Nearby_gene_a
Caption: SNP loci was associated with BMI (p ≥ 0.05 adjusted for sex and age; **S5 Table**)  Association of 10 SNP loci with BMI in control individuals.The results of linear regression analysis with adjustment for age and sex are presented. a Information in the original report is shown. b The risk allele for type 2 diabetes reported in the previous reports. c Values are log-transformed for the analyses.(DOCX)  Click here for additional data file

Genes (34): ANK1, ANKRD55, BCAR1, CCND2, CDKAL1, CILP2, DUSP9, FTO, GCKR, GIPR, GRB14, HHEX, HMG20A, HNF1B, IGF2BP2, IRS1, JAZF1, KCNJ11, KCNQ1, KLF14, KLHL42, LAMA1, MAEA, MC4R, PEPD, PSMD6, SLC30A8, SPRY2, TCF7L2, TLE1, UBE2E2, ZFAND3, ZFAND6, ZMIZ1
Column: pone.0126363.s006.docx-0-Locus
Caption: as large as that of TCF7L2 (OR = 1.51) or KCNQ1 (OR = 1.42) (**S6 Table**)  Effect sizes for the 10 SNPs in this study and other known type 2 diabetes-related SNPs in Japanese populations.The 10 SNPs examined in the present study are shown in bold. *Effect sizes for known type 2 diabetes-related SNPs, which were previously shown to be associated with type 2 diabetes (p < 0.05) in Japanese populations. Data from a previous report (Imamura M et al. J Clin Endocrinol Metab. 2013 98(10)) is shown.(DOCX)  Click here for additional data file

Genes (7): ANKEF1, BCAR1, CILP2, KLHL42, MC4R, TLE1, ZMIZ1
Column: pone.0126363.s002.docx-0-Nearby_genea
Caption: as in the original reports (p = 7.81 × 10–3, binomial test, Table 3, **S2 Table**)  Association of 7 SNP loci with type 2 diabetes in a Japanese population and original reports.The results of logistic regression analysis are shown. a Information in the original report is shown. b Risk allele reported in the previous reports. c Adjusted for age, sex and BMI. d Information in the original European GWAS (Morris AP et al. Nat Genet 44: 981–990, 2012) is shown. e The genetic risk score (GRS-7) was calculated according to the number of risk alleles by counting the 7 European genome-wide association study derived SNPs. f The genetic risk score (GRS-6) was calculated according to the number of risk alleles by counting the 6 European genome-wide association study derived SNPs, rs10842994, rs2796441, rs459193, rs10401969, rs12970134, rs7202877. g Individuals who had complete genotype data for the 7 SNPs were used for the analyses (n = 6,200).(DOCX)  Click here for additional data file

Paper: PMC4423838
